Paper: PMC6331104
Source: Rummagene, which extracts columns of genes from supplementary tables. Genes are given as human symbols even where the study used another organism, and not in the table's order.

Column: pone.0210467.s006.xlsx-rat_liver-Gene_symbol
Caption: Gene rankings.Excel file with all gene rankings (obtained by the different ranking methods) for each model system in a separate data sheet. All data sheets are ranked according to the finally chosen AR-ranking. The gene Entrez IDs and gene symbols correspond to the human annotation space. Note that this file uses compound abbreviations introduced in S2 File.(XLSX)  Click here for additional data file
Genes (275): HEBP1 PYGL PSMD6 CARHSP1 KIF20A PPIL3 KANK1 PSMC5 ASAP2 ACSL3 MFSD2A ANKRD46 PPOX RPL24 ATP11C GCKR PMM1 PLP2 AGPAT2 PPDPF PMVK SGK2 GPRC5C SLC39A8 CTPS1 AIMP2 ASPM AVPR1A CDCA3 ECT2 DCAF11 DPH3 LSM4 PTPN21 PGPEP1 C2CD2 PTPRD COQ10B TXNRD1 IL6R CTSV PSMD13 ABHD13 NUF2 CLUH NUSAP1 NUCLEOLIN MAT1A BMF SRXN1 JCAD INHBA NME1 PRDX6 UBE2C PSMA2 SETD4 CCT7 PDGFRB RPL14 DHTKD1 AURKB SPC24 FBXO31 SPC25 SKA1 PRC1 RNF125 PSMC2 GLRX3 GCLM SREBF1 HDHD3 EIF5A CCND1 PCLAF RNASE4 HSP90AB1 PLK1 FARSB AZIN1 PSMB7 HLF EIF4A3 PSMD4 SCLY PSMD2 SLC4A4 CDH2 ADH4 TBL3 EIF2S1 NUP205 RETREG1 COQ8A BAX UMPS CPT2 UGDH PSMD1 NAP1L1 GALE PPP2R2D CCNG1 ACSL1 PSMA7 ST3GAL6 HMMR APEX1 POR TENT4B EIF3M CCT2 SLC34A2 RPL18 MIMS2 XPC ACO2 MOCS2 CGN UNG DAAM1 TJP2 CDC20 MDM2 PHYH TOP2A SLC2A2 MCRIP2 N4BP2 SYTL2 MRPL49 LIMS2 AHSA1 HES6 CARS2 S1PR1 AQP8 NOP16 SLC13A4 ARHGAP11A KIF20B DNAJB11 TGM2 TMCC3 HSPB8 ZNRF2 PNO1 RPS8 MCL1 CTSC EIF3I SRSF4 BOLA3 DDX39A NR1D2 CCT3 CCNA2 REXO2 NDUFAF4 OLA1 TMX2 HTATIP2 ATP2B2 DIPK2A ITGA6 CCT5 HSPE1 PSMB2 TBC1D15 STBD1 TUBB CHUK PBK CKS2 CDO1 ACAA2 MREG CREB3L3 TUBB6 XPO1 USP14 SLC35E3 CD164 SHMT1 ASL POLR3G PTCD3 PNKD MPHOSPH6 FKBP4 SNRPF TUBB4B FGGY EI24 EIF3B AURKA MKI67 SERPINF2 RBFA BBOX1 CD82 MRPS7 CFL1 QDPR PGRMC2 TCF19 RAN RANGRF FMO3 ZWINT IRF6 ARG1 RRM1 NT5E TIMM17A DNAAF9 IFRD2 DNAJA1 PABPC1 LPCAT3 GCLC SMTN SDS CORO1C CCNB1 DHCR7 CCNB2 BUB1 AKR7A3 CSRP1 HIKESHI CRELD2 SLC37A4 EIF3G PHLDA3 TSC22D1 ABCC6 CA14 EIF1AY HSPD1 SHCBP1 PCNA TMEM86A IRAK1 GAS2 TNFRSF1A IMPDH2 DUT STEAP3 CMTM6 THRSP KIF22 RAB7A TBCEL CDK1 PPP2R5A KIF11 TACC3 ASF1A ABCE1 TIMM8A FBL PC BNIP3L CDK2AP2 HSD17B2 RPS5 PSMA5 PPP1R14A CCT4 SLC45A3 NR1I2 MCM6 PGAM1

Column: pone.0210467.s005.xlsx-LiverList-Unnamed_2
Caption: and Entrez IDs including PubMed IDs (PMIDs) of the contributing abstracts are provided in **S2 File**  Literature-derived genes.Excel file with full lists of literature-derived organ-specific toxicity-related genes, including the output of the co-occurrence analysis as well as the disease enrichment of the organ-specific lists.(XLSX)  Click here for additional data file
Genes (65): GPX1 NFE2L2 SLC22A1 CYP2B6 CYP3A4 HLA-DQA1 CYP1A1 SLCO1B1 HNF4A CYP2A6 DPYD HIF1A TNFSF10 CYP2C19 CYP2C9 TYMS TP53 BCL2 NR1H4 HMGB1 TNFRSF10B ABCB1 CYP2D6 RFC1 CYP2A13 ABCG2 NR1I2 CYP2E1 SLC19A1 CYP4B1 KRT8 GSTT1 PPARA TPMT GSTM1 SOD2 GSTA1 KRT18 CES2 ABCC3 NAT1 HGF ABCB11 UGT1A9 ABCC2 NR1H3 NR1I3 GSTP1 ALDH2 MTHFR CYP1A2 UGT1A1 ATP7B NOS2 CYP3A5 AHR POLG ERCC2 UGT1A6 HAMP SOD1 ITPA NAT2 CYP7A1 HMOX1

Column: pone.0210467.s005.xlsx-KidneyList-Unnamed_2
Genes (28): AHR HAVCR1 CYP3A5 ABCG2 ERCC1 CYP3A4 LRP2 ALAD SNCA MT3 SLC22A8 MT1F GSTM1 HTT TGFB1 TPMT GSTT1 EPO SLC22A11 ABCC2 HSPA1A ABCB1 HMOX1 SLC22A6 SLC22A2 LCN2 ABCC1 KYAT1

Column: pone.0210467.s005.xlsx-hepatotoxicityOR_toxicityANDliv-Unnamed_1
Genes (139): GPT2 CYP1A2 GSTP1 DNM1L KRT8 GSK3B SPP1 TGFA ATP7B CASP9 MAPK14 TYMS CYP2C19 TGM2 CES2 TNFSF10 SCD5 NDUFAF2 CHGA UCP2 GSTM1 SNN GGH GPC3 HGF HLA-DQA1 CYP2J2 MT1E MTHFR EGLN1 CYP2A13 SOD2 MAPK9 SERPINF1 HMOX1 GFER JUN SLC29A1 TNFRSF10B GSTA1 ABCB1 PON1 LPIN3 CYP2D6 BCL2 CTNNB1 PACS2 CYP2C9 AADAC CES1 CAT CYP2B6 HAMP GPX1 HNF4A KEAP1 NR1H4 SLC19A1 XPC SLCO1B1 CES3 SRRD CYP2A6 ETNK2 SLC22A1 HLA-DRB1 AOAH GSTT1 CEBPB CYP3A4 MAPK8 UGT2B7 NR1H3 HIF1A MT1M CYP1A1 NAT2 ACSM2B CYP2E1 UGT1A6 PPARA CBR4 POLG CCND1 HLA-DRB5 FLVCR2 CYP2A7 SLC13A1 APOC3 NAT1 TPMT VASH2 ITPA VNN1 SARDH NR1I3 SLC30A1 HMGB1 NR1H2 NFE2L2 NR1I2 RFC1 FPGS SLCO1B3 UCK1 UGT1A1 CASP8 REG3A PRKAA1 SOD1 ALDH2 KRT18 ADH1C CYP2C8 XRCC1 C3orf38 CCS NOS2 AKR7A3 XRCC4 CYP3A5 ABCG2 EPHX1 ABCC1 ERCC2 HNF1A AHR IL4 LCN2 CYP4B1 SLC30A10 CYP7A1 ABCC3 TP53 ABCB11 ABCC2 DPYD FMO2 UGT1A9

Column: pone.0210467.s005.xlsx-nephrotoxicityOR_toxicityANDkid-Unnamed_1
Genes (61): EPO LCN2 SLC22A11 GSTM3 HMOX1 ERCC2 MT1F MTR SLC22A2 GSTP1 CYP3A5 LRP2 ABCC1 ABCG2 HSPA1A SLC22A6 GSTA1 JAK3 NES CDK2 CCL2 ALAD AHR MT1A SNN ADCYAP1 NAT2 SLC22A8 SNCA ATRIP NOX4 CYP2A13 SLC47A1 ABCB1 GSTT1 LPIN3 HTT UGT2B7 SRSF2 TPMT KYAT1 YRDC TRPA1 AGER SLCO1B1 MT1X CYP3A4 ERCC1 MT3 ITPA CACNA1A HAVCR1 SLC29A1 VHL VDR ABCC2 APOL1 GSTM1 MT4 TYMS TGFB1
